Paper: PMC11065019 (part 2 of 2)
Source: Rummagene, which extracts columns of genes from supplementary tables. Genes are given as human symbols even where the study used another organism, and not in the table's order.

Column: media-4.xlsx-Down-regulated-1173_common_elements_in_BP_MD_and_SZ
Genes (1173): AAK1, ABCA5, ABCF1, ABHD13, ABI2, ABT1, ACAT2, ACLY, ACSL4, ACTR2, ACTR3, ACVR1C, ACVR2A, ADAD2, ADAMTS4, ADAR, ADGRB3, ADSS2, AEBP2, AFF2, AFF4, AFG3L2, AFTPH, AGBL1, AGBL4, AGFG1, AGMAT, AHNAK2, AHR, AK5, AK7, AKAP11, AKAP5, AKAP6, AKIRIN1, AKIRIN2, AKR1C2, AMPH, ANK2, ANKFY1, ANKRD13C, ANKS1B, AP1AR, AP1G1, AP1S3, AP2B1, AP3M2, APEX1, API5, APP, APPBP2, APPL1, AQP3, ARF6, ARFGAP3, ARFGEF2, ARHGAP6, ARHGEF28, ARHGEF7, ARID5B, ARIH1, ARL1, ARL5B, ARL6, ARL6IP1, ARL6IP5, ARL8B, ARMC1, ARMC8, ASH1L, ATE1, ATF2, ATG12, ATG14, ATL1, ATP1A1, ATP1B1, ATP2A2, ATP2B1, ATP2B4, ATP6AP1, ATP6AP2, ATP6V0A1, ATP6V0C, ATP6V1A, ATP6V1C1, ATP6V1D, ATP6V1G1, ATP6V1H, ATP8A2, ATP9A, ATRN, ATRX, ATXN7, AUTS2, B3GALT2, B4GALT5, B4GALT6, BAG4, BAG5, BAZ2A, BBS7, BCAP29, BCAS2, BCL11B, BCL2L1, BCLAF1, BLOC1S2, BLOC1S3, BLOC1S6, BMPR2, BNIP3L, BRAF, BRCC3, BRIX1, BTRC, C17orf75, C9orf72, CAB39, CACNA2D1, CACNB2, CACNB4, CACNG2, CACYBP, CADPS2, CAMK2D, CAMSAP2, CAP2, CARTPT, CASD1, CBLN1, CBLN4, CBX4, CCDC47, CCDC91, CCN2, CCNC, CCNH, CCNT1, CCNT2, CCSAP, CCT5, CCT6A, CCT6B, CCT8, CD200, CD24, CDC27, CDC37L1, CDC40, CDC42, CDC42SE2, CDC50A, CDC7, CDH12, CDH13, CDH7, CDH8, CDK14, CDK17, CDK5R1, CDKL3, CDKL5, CDS2, CDYL2, CELF1, CENPF, CERS6, CFAP20, CHD1, CHL1, CHM, CHMP1B, CHMP2B, CHRM3, CHSY3, CHTOP, CLCN4, CLSTN2, CLTA, CLTB, CLTC, CLVS1, CLVS2, CMPK2, CNKSR2, CNOT7, CNST, COG3, COIL, COP1, COPS2, COPS3, COPS4, COPS7A, COQ10B, CPEB2, CPEB3, CPEB4, CPSF2, CPSF3, CPSF6, CRCP, CRHBP, CRHR2, CSDE1, CSNK1A1, CSNK2A1, CSTF2T, CTDSPL2, CTNNB1, CTNNBL1, CTPS1, CTR9, CUL3, CXADR, CYFIP2, CYLD, DCAF16, DCAF6, DCC, DCLK1, DCUN1D4, DCUN1D5, DDHD2, DDX1, DDX10, DDX18, DDX20, DDX21, DDX3X, DERL1, DGKB, DGKH, DGKI, DHCR24, DHX29, DHX36, DIMT1, DIRAS3, DIS3, DLGAP1, DLK1, DMXL2, DNAJA1, DNAJA2, DNAJA4, DNAJB11, DNAJB14, DNAJB6, DNAJB9, DNAJC10, DNAJC27, DNAJC28, DNAJC6, DNM1L, DNM3, DPYSL2, DTD1, DTNBP1, DUSP4, DUSP6, DYNC1I1, DYNC1LI1, DYNLT3, DYRK1A, DYRK2, EAF1, ECPAS, EEA1, EFNA5, EFR3A, EGR3, EIF2A, EIF2AK1, EIF2B3, EIF2S1, EIF2S3, EIF4E, EIF4E1B, EIF4E2, EIF4E3, EIF4ENIF1, EIF5, EIF5A2, ELAVL2, ELAVL4, ELL2, ELOVL4, EMC7, ENTPD4, ENTPD7, EPB41L3, EPC1, EPHA4, EPHA5, EPM2AIP1, ERC2, ERCC6, ERLEC1, ERN1, ERO1A, ETF1, ETS2, EXOC6, EXOC8, EXOSC6, EXOSC9, FAF2, FAM220A, FAM8A1, FASTKD2, FASTKD5, FBXO3, FBXO9, FCF1, FEM1B, FEM1C, FEN1, FFAR4, FGF12, FHL2, FKBP1A, FKBP4, FLRT3, FMN1, FMR1, FNIP1, FNIP2, FOXO1, FRMPD4, FRY, FSTL4, FTO, FXR2, G3BP2, GABARAPL1, GABPB1, GABRA1, GABRA3, GABRA4, GABRB2, GABRG2, GABRG3, GABRQ, GALNT11, GAR1, GARS1, GATAD2B, GDAP1, GEM, GFPT1, GGNBP2, GIMAP5, GINS1, GJD2, GLE1, GLMN, GLRA3, GLRB, GLRX2, GLS, GMDS, GNG2, GNL3, GNL3L, GNPDA2, GOLGA5, GOLT1B, GORASP2, GPAT3, GPATCH4, GPD1L, GPR12, GPR158, GPR22, GPRASP1, GPRASP2, GRIA2, GRIN2A, GRIN2B, GRIN3A, GRM1, GRM5, GRM7, GRSF1, GSK3B, GSKIP, GSPT2, GSTM1, GTF2H1, GTPBP4, GUCY1A1, GUCY1B1, H3-3B, HAPLN4, HAT1, HBS1L, HCN1, HDAC2, HEATR1, HECW1, HECW2, HERC3, HERPUD1, HIPK3, HK1, HMGCR, HMGCS1, HNRNPA0, HNRNPC, HNRNPH2, HNRNPM, HNRNPR, HNRNPU, HOMER1, HPRT1, HPS6, HS6ST2, HSP90AA1, HSPA13, HSPA4, HSPA4L, HSPA5, HSPA9, HSPH1, HTR1A, HTR1D, HTR2A, HTR7, HYOU1, IARS1, IDH3A, IER5, IMMT, IMPA1, INA, ING2, INPP5F, INSIG1, INSIG2, IPO5, IRF7, ITPR1, JAKMIP1, JAZF1, JMJD1C, KANSL2, KAT7, KBTBD6, KBTBD8, KCNA1, KCNAB1, KCNC2, KCNG3, KCNH1, KCNH5, KCNJ3, KCNK1, KCNK2, KCNS2, KCNV1, KCTD16, KCTD8, KDM1A, KDM7A, KHDRBS3, KIAA1586, KIF3A, KITLG, KLF10, KLF5, KLF9, KLHL12, KMT2A, KPNA1, KPNA2, KPNA3, KPNA4, KPNA6, KRAS, KRR1, KRT5, L3MBTL3, LARGE1, LARP1, LARP1B, LARP7, LDB2, LDLR, LIN7A, LMO4, LNX1, LONRF1, LONRF2, LPGAT1, LRBA, LRP12, LRPPRC, LRRC40, LRRC4C, LRRC7, LRRC8B, LRRTM2, LRRTM3, LSM14B, LTBP2, LTV1, M1AP, M6PR, MAD2L1, MAGEE1, MAGOH, MAK16, MAL2, MAN1A1, MAP1B, MAP2K1, MAP2K4, MAP4K3, MAP9, MAPK1, MAPK10, MAPK9, MARCHF3, MARCHF6, MAS1, MASTL, MATR3, MBIP, MBNL1, MC4R, MCM4, MCTP1, MDM2, MEAF6, MED12L, MED4, MEF2A, METTL14, MIA3, MLIP, MMD, MOAP1, MOB4, MOCS3, MORC3, MORF4L2, MPHOSPH10, MPP7, MRAP2, MRPS23, MRPS27, MRTFB, MSC, MSL3, MTF2, MTMR12, MTMR4, MTMR6, MTMR7, MTPAP, MTPN, MTX3, MYADM, MYBL1, MYO5A, MYSM1, MZT1, NAA25, NAA30, NAA50, NAF1, NAMPT, NANS, NAP1L2, NAP1L3, NAP1L5, NAPB, NAPG, NARS1, NCAM2, NCAPG2, NCBP1, NCEH1, NCKAP1, NCOA7, NDC1, NDFIP2, NDUFA9, NDUFAF4, NECAP1, NEDD4L, NEFH, NEFL, NEFM, NEGR1, NEK10, NELL1, NETO1, NEU3, NEUROD1, NEXMIF, NFKBIZ, NHLH2, NIFK, NIP7, NKIRAS1, NKRF, NLGN1, NNMT, NOCT, NOL11, NOL6, NOL9, NOLC1, NOP58, NPM1, NPTN, NPTX2, NPY2R, NRBF2, NRCAM, NRIP1, NRXN3, NSF, NSMCE3, NSUN2, NSUN3, NTNG1, NUAK1, NUCLEOLIN, NUDT11, NUDT15, NUDT21, NUFIP1, NUP155, NUP50, NUP58, NUP93, OCA2, OGFOD1, OGT, OLA1, OLFM3, OPA1, OPCML, OPRK1, OPRM1, OPTN, OSTM1, PAFAH1B1, PAFAH1B2, PAIP2, PAK3, PAK5, PAM, PAPPA2, PARD6B, PARG, PARM1, PCDH7, PCDHB14, PCDHB4, PCGF6, PCLO, PCMT1, PCSK1, PCSK2, PDCD6, PDE12, PDE1A, PDE4D, PDHX, PDIK1L, PDK3, PDLIM1, PDP1, PDS5B, PDSS1, PDYN, PER2, PES1, PEX11B, PEX5L, PFKP, PFN2, PGAM5, PGAP1, PGK1, PGRMC1, PHF23, PIAS1, PIGA, PIGX, PIK3C3, PIK3CB, PIK3R1, PITPNB, PJA1, PJA2, PLA2G7, PLAA, PLCL2, PLEKHA5, PLK2, PLPP6, PLPPR4, PLS1, PLXNA2, PNOC, POLE3, POLR2A, POLR2B, POLR2J3, POLR3C, POPDC3, POT1, PPARGC1B, PPFIA2, PPIH, PPIL1, PPL, PPM1A, PPM1D, PPM1E, PPME1, PPP1R15A, PPP1R2, PPP2CA, PPP2R2A, PPP2R5E, PPP3CA, PPP3CB, PPP3R1, PPP4R2, PPP6C, PPTC7, PRDM8, PREPL, PRICKLE1, PRKAA1, PRKAA2, PRKACA, PRKAG2, PRKAR1A, PRKAR2B, PRKCE, PRKDC, PRKN, PRNP, PRP4K, PRPF18, PRPF39, PRPF4, PRPF40A, PRR16, PSD3, PSIP1, PSMA1, PSMA4, PSMA5, PSMA6, PSMB2, PSMB5, PSMB6, PSMC1, PSMC2, PSMC6, PSMD1, PSMD12, PSMD14, PSMD5, PSMD6, PSMD7, PSMD8, PSME3, PSME4, PSMG1, PTBP2, PTEN, PTGER3, PTGER4, PTP4A1, PTPN1, PTPRH, PTPRK, PTPRO, PTPRR, PUM1, PVALB, PVR, PWP1, RAB11A, RAB12, RAB1A, RAB27B, RAB2A, RAB39B, RAB3B, RAB3C, RAB3GAP1, RAB6A, RAB7A, RAD23B, RAD50, RADX, RAN, RANBP1, RANBP6, RANBP9, RASGRF2, RASGRP1, RBM11, RBM22, RBM24, RBM25, RBM26, RBM8A, RBMX2, RBSN, RC3H1, RCOR3, REEP1, REL, RELCH, RETREG1, RFC3, RFK, RFXAP, RGPD6, RGS7, RHOU, RIF1, RIOK1, RIOK3, RIPOR2, RLF, RLIM, RND3, RNF103, RNF14, RNF145, RNF168, RNF19B, RNF20, RNF38, RNF41, RNF6, RNFT2, RNMT, ROBO2, ROCK2, RPA2, RPP14, RPP40, RRM2B, RRN3, RRP15, RRP36, RRP8, RSL1D1, RSPO2, RSRC1, RTCA, RTF1, RTN4, RTRAF, RUNX2, RWDD1, SAE1, SAP18, SAR1A, SARAF, SARS1, SBDS, SCAF8, SCAI, SCAMP1, SCG2, SCN1A, SCN2A, SDAD1, SDE2, SDR16C5, SEC11C, SEC23A, SEC23IP, SEC24D, SEC63, SEH1L, SEL1L, SELENOI, SEMA3D, SEMA7A, SENP2, SEPTIN6, SERAC1, SERPINB1, SF3A1, SF3A3, SFTPD, SFXN1, SGIP1, SGK1, SGPP1, SGTB, SH3BP5, SHOC2, SHQ1, SIAH1, SIRT1, SLA, SLBP, SLC17A6, SLC17A8, SLC20A1, SLC25A16, SLC25A32, SLC25A36, SLC25A46, SLC26A2, SLC2A13, SLC2A3, SLC30A9, SLC35A2, SLC35B4, SLC38A1, SLC4A10, SLC4A1AP, SLC4A8, SLC6A15, SLC71A1, SLC8A1, SLC9A6, SLC9B2, SLITRK1, SLITRK3, SLITRK4, SLK, SLU7, SMAD1, SMAD4, SMARCA5, SMC5, SMG7, SMN2, SMS, SNAP25, SNCA, SNIP1, SNRNP40, SNRPB, SNRPB2, SNRPD1, SNRPD3, SNRPE, SNRPF, SNRPN, SNW1, SNX10, SNX30, SORBS2, SORCS3, SORT1, SOSTDC1, SPCS1, SPCS3, SPHKAP, SPIN1, SPSB1, SPTSSA, SPTSSB, SRFBP1, SRP68, SRPK1, SRPK2, SRPRA, SRSF1, SRSF10, SRSF11, SRSF3, SSRP1, SSTR2, SSX2IP, ST3GAL6, ST6GALNAC5, STAM, STAT4, STAU2, STIM2, STRAP, STX6, STXBP1, STXBP5, STXBP5L, STYK1, SUB1, SUDS3, SUMO1, SUN2, SUPT16H, SUV39H1, SUV39H2, SYN3, SYNCRIP, SYNJ1, SYT1, SYT2, SYT4, TAB3, TACR3, TADA2A, TAF3, TAF4B, TAF7, TAFA2, TARS1, TBC1D25, TBC1D30, TBK1, TBR1, TCP1, TDG, TENM1, TENT4B, TERF1, TERF2, TERF2IP, THEMIS, THOC5, THRAP3, THRB, THUMPD1, TIAM2, TIMM17A, TIMM22, TIMM23B, TIMP2, TIPRL, TLK1, TMED2, TMEFF1, TMEM183A, TMEM35A, TMEM39A, TMEM41B, TMEM97, TMTC1, TMX3, TMX4, TNFRSF21, TOE1, TOMM20, TOMM70, TOPBP1, TOPORS, TOR1A, TP53RK, TPD52, TRA2B, TRAPPC6B, TRAPPC8, TRIM13, TRIM33, TRIM35, TRIM36, TRIM37, TRMT10C, TRMT6, TRUB1, TSLIG3A, TSN, TSNAX, TSPAN13, TSPYL1, TSPYL2, TSPYL4, TSPYL5, TUBB4A, TUBG1, TUSC3, TXNL1, TYW2, UBASH3B, UBE2B, UBE2D2, UBE2D3, UBE2E2, UBE2J1, UBE2K, UBE2N, UBE2Q1, UBE2V2, UBE2W, UBE3A, UBIAD1, UBLCP1, UBQLN1, UBQLN2, UBR1, UBR3, UCHL5, UHMK1, UNC13A, UPF2, URB1, USP12, USP14, USP15, USP25, USP30, USP33, USP9X, UTP11, UTP20, UTP25, UTP3, VAPA, VCP, VDAC1, VHL, VMA12, VMP1, VPS13A, VPS18, VPS26A, VPS35, VTA1, VTI1A, VWC2L, WARS1, WASF1, WASL, WBP11, WBP4, WDR12, WDR26, WDR3, WDR43, WDR47, WDR82, WEE1, WRAP53, WRN, WTAP, XBP1, XK, XRCC5, XRN1, YAF2, YOD1, YTHDC2, YTHDF2, YWHAB, YWHAG, YWHAZ, YY1, ZBTB43, ZDHHC15, ZDHHC17, ZDHHC21, ZFAND1, ZFAND5, ZFPM2, ZMAT2, ZNF207, ZNF365, ZNF675, ZNHIT6, ZPR1, ZXDB, ZYG11B

Column: media-4.xlsx-Down-regulated-603_common_elements_in_BP_and_MD
Genes (602): ABHD10, ABHD12B, ABHD16A, ACD, ACTN2, ACTR10, ADAM23, ADARB1, ADCK1, ADRA2A, ADTRP, AHCTF1, ALG14, ALS2, AMY2A, ANAPC1, ANGPT2, ANO3, ANXA6, AP1G2, AP1M1, AP1S1, AP2A1, AP3D1, AP3S1, AP3S2, AP5B1, APOO, AQP1, AREL1, ARFIP2, ARL2BP, ARMC9, ARPC3, ASAH2B, ASH2L, ATG16L1, ATG2B, ATP2B2, ATP2B3, ATP5F1B, ATP6V0D1, ATP6V1B2, ATP6V1E1, ATP6V1G2, ATR, ATXN10, AUH, B3GALNT1, B3GAT3, B4GALNT1, B9D2, BABAM2, BASP1, BBS12, BCL11A, BCL7B, BRF2, BRPF1, BRPF3, BTBD10, BZW2, C1QBP, C2CD5, CABYR, CACNA1D, CACNA1E, CACNA2D3, CACNG3, CACNG8, CADM3, CADPS, CALM1, CALM2, CALM3, CAMK4, CAMLG, CAPNS1, CAVIN4, CBR3, CCBE1, CCDC181, CCDC39, CCN3, CCNB1, CCNF, CCR6, CD44, CDC26, CDH9, CDK13, CDK5R2, CDK5RAP1, CELF2, CELSR2, CENPH, CENPP, CEP19, CHN1, CHP1, CHRM1, CHRNA3, CHRNB2, CHST15, CHST5, CITED1, CLBA1, CLIP1, CLMP, CLSPN, CLSTN3, CMAS, CNIH3, CNOT2, CNTNAP1, COPS8, COQ5, CPEB1, CPNE4, CPNE5, CPNE6, CPSF7, CSNK1G1, CSNK2A2, CSTF2, CTC1, CTU2, CUL2, CWC25, CYP26B1, CYP2E1, DAW1, DCAF1, DCAF13, DCAF4, DCP1A, DDI2, DDX24, DDX5, DERL2, DGKE, DGKG, DHDDS, DIRAS2, DLG3, DNA2, DNAH5, DNAH6, DNAH9, DNAJC2, DNAJC7, DNM1, DONSON, DOP1B, DPM1, DPP10, DRD1, DRP2, DTWD1, DUSP12, DYDC2, DZIP3, EDEM1, EFNB3, EGF, EIF1B, EIF3E, EIF4A2, ELP1, ELP2, ELP3, ELP5, EMC3, EMC4, ENC1, ENO2, EP300, EPB41L4B, EPDR1, EPHA7, FAF1, FANCD2, FANCI, FANK1, FAP, FARSB, FAS, FBXL2, FBXL20, FBXO11, FBXO21, FBXO27, FBXO40, FBXW7, FCGR1A, FDXACB1, FHOD3, FKBP1B, FKBP1C, FKBP5, FOXJ3, FRG1, FRRS1L, GABBR2, GABRB3, GCNT4, GDA, GDF7, GGA3, GHITM, GLRA2, GOT1, GPHRA, GPR155, GPR61, GRB14, GRIA1, GRIA3, GRK3, GRM2, GRM8, GSK3A, GTF2B, GTF2H5, GTPBP3, HARS1, HELB, HENMT1, HERC1, HM13, HPCA, HS3ST2, HSPA1A, HYPK, ICE1, IDH3B, IFI30, IFRD1, IGFBP3, IKBKG, INTS6L, IPO9, IQCJ-SCHIP1, IRF1, KALRN, KATNAL1, KCNB1, KCNB2, KCNIP4, KCNJ6, KCNQ5, KCNS1, KCTD4, KDELR1, KDM2A, KDM8, KIF21A, KIFAP3, KL, KNCN, LAMP5, LGALS8, LIG1, LIG3, LMNB1, LMO7, LMTK2, LPCAT1, LRRC49, LSG1, LSM11, LZTFL1, MAN2A2, MAP3K9, MAPK14, MAPK8, MAPT, MBOAT7, MCF2, MCOLN3, MCTS1, MCUB, MDH1, MDH2, MED26, MED31, MEF2C, MEN1, MET, METTL17, MICAL2, MICU1, MINDY4, MLLT11, MPP1, MRPL18, MRPL58, MTFMT, MTOR, MTRES1, MYB, MYCBP2, MYLIP, NAAA, NAE1, NAT10, NAV3, NCALD, NCOA1, NDFIP1, NDN, NELL2, NFASC, NFX1, NFYB, NFYC, NGLY1, NHP2, NIPAL2, NLK, NMNAT2, NMT1, NNAT, NOL10, NOMO1, NOMO2, NOP10, NOP16, NOS1AP, NPLOC4, NPTX1, NPY1R, NR4A2, NRGN, NRN1, NSD3, NSG2, NSUN6, NTMT1, NUDT4, NUP205, OPRD1, OPRL1, OR2L13, ORC4, ORC5, P2RX4, P2RX5, P4HA2, P4HTM, PACRG, PAK1, PALMD, PARK7, PARVB, PCF11, PCNA, PDIA5, PDPK1, PEG10, PFDN1, PFDN4, PFKFB3, PGAP4, PHLPP2, PIAS2, PIGU, PIN1, PINX1, PIP4K2C, PIP4P1, PIP5K1A, PIRT, PKM, PLAGL2, PLB1, PLPP1, PLXNC1, POLR3A, POLR3G, POM121C, POP4, POSTN, PPAN, PPEF1, PPHLN1, PPIA, PPIL2, PPIL6, PPP2R1A, PPP2R5B, PPP2R5D, PPP3CC, PPRC1, PPWD1, PRDM2, PRKAG1, PRKCB, PRKCG, PRKCI, PRMT6, PRPS2, PRRC2C, PRRT2, PRSS16, PSMA3, PSMB1, PSMB3, PSMD11, PSMD13, PTDSS1, PTRH2, PUS7, QRICH1, QSOX1, RAB35, RAB3A, RAB6B, RABL2B, RAD51C, RAE1, RANGRF, RAPGEF2, RARA, RARS1, RARS2, RASGRF1, RASL11B, RBBP5, RBBP6, RBFOX1, RBFOX2, RBM17, RDH5, REEP5, RFC2, RFTN1, RGS4, RHBDD2, RHOT1, RINT1, RIOX1, RIT2, RMC1, RNASE4, RNF150, RP9, RPA1, RPH3A, RPS6KC1, RPUSD3, RRAD, RRAGC, RSBN1, RSPH4A, RTEL1, RTN1, RTN3, RXFP1, RYR2, SAXO2, SCN2B, SCN3B, SCN8A, SEC13, SEC16A, SEC31A, SEC31B, SEC61A2, SEMA3E, SENP5, SERPINF1, SETBP1, SETDB1, SEZ6L, SH3GL2, SHISA9, SIAH2, SIN3A, SIRT7, SKP1, SLC15A4, SLC1A6, SLC26A4, SLC26A8, SLC27A2, SLC35B1, SLC47A1, SLC6A17, SLC6A20, SLC6A7, SLC8A2, SLC8A3, SLC9A1, SLC9A7, SLF1, SLIT2, SLIT3, SLITRK5, SMAD3, SMG6, SMPD3, SMPDL3A, SMURF1, SMYD2, SMYD5, SNAP91, SOD1, SP100, SPIRE2, SRP19, SRRM1, SRRM4, SRSF2, SRSF7, SSB, SSBP1, SSTR3, ST8SIA3, ST8SIA5, STAMBPL1, STC1, STEAP2, STMN2, STX1B, STX3, SULF1, SULT4A1, SUN1, SUPT7L, SUPV3L1, SURF4, SV2B, SVOP, SYN2, SYNE1, SYNGR1, SYP, SYT13, TAF7L, TAF8, TASOR, TBPL1, TCERG1, TDP1, TDRD5, TEKT1, TENM2, TENM3, TFB2M, TGM3, THY1, TINF2, TLL2, TMEM63C, TNC, TOMM34, TOMM40, TPX2, TRIM27, TRIP13, TRIT1, TRMU, TRUB2, TTBK2, TTC8, TXN, TYW1B, U2AF1, UAP1, UBA5, UBE2I, UBE2QL1, UBE2T, UBE2V1, UBE2Z, UBE4B, UCHL1, UFD1, UPF1, UPF3B, USP36, USP42, USP47, USP48, USP5, USP7, VASH2, VCPKMT, VPS53, VRK1, VSNL1, WDR19, XPO7, YWHAH, ZCWPW1, ZDHHC23, ZMYM2, ZNF143, ZNF385B, ZNF706, ZWILCH

Column: media-4.xlsx-Down-regulated-633_common_elements_in_BP_and_SZ
Genes (629): AAGAB, ABL2, ABRAXAS2, ACP1, ACTB, ACTR1A, ADAMTS1, ADCYAP1, ADNP2, ADRM1, AGK, AK6, AKAIN1, AKT3, ALAS1, ALKBH3, AMBRA1, AMFR, AMIGO2, ANKRD2, ANXA2, ARC, ARG2, ARID1A, ARL15, ARL4C, ARPC2, ASAH2, ATF3, ATG10, ATOH8, ATP1B3, ATP5ME, ATP6V0B, ATP6V1F, AUNIP, AZGP1, B4GALT4, BAG3, BARD1, BCAP31, BCAS4, BCL3, BDKRB2, BECN1, BEX3, BHLHE40, BICD2, BLOC1S4, BMERB1, BMF, BMS1, BOD1, BOP1, BRCA1, BRD4, BRINP1, BSN, BTG2, BUD31, BYSL, C2orf69, C5AR2, CACNA1F, CAMTA1, CARM1, CASC3, CASQ1, CCDC136, CCDC3, CCDC6, CCDC9, CCL28, CCN1, CCNA1, CCNE1, CCNL1, CCNO, CCNYL1, CD52, CD83, CD93, CDC37, CDC42EP3, CDCA5, CDH18, CDKN1A, CDON, CDS1, CEBPD, CEBPG, CELF4, CENPO, CH25H, CHAC1, CHCHD4, CHGB, CHMP2A, CHMP3, CHMP7, CHPF2, CHRM2, CHST9, CHSY1, CIRSR, CISD1, CISD2, CITED2, CLDN5, CLGN, CLN3, CLPB, CNIH4, CNOT8, CNR1, CNTN4, CNTN5, CNTNAP2, COPG1, COQ7, CORO1C, COX18, CRTC2, CSNK2B, CSRNP1, CSTF1, CWC15, CWF19L1, CX3CL1, CXCR4, CYB5R2, DACH2, DBF4, DCP2, DCPS, DCTN1, DCUN1D2, DCUN1D3, DDB1, DDB2, DDIT3, DDX19B, DDX23, DDX25, DDX28, DDX42, DENR, DKK3, DLL4, DNAJB1, DNAJB5, DNAJC19, DNAJC25, DSTN, DSTYK, DUSP1, DUSP10, DUSP11, DUSP16, DUSP3, DUSP5, DYNLL2, E2F3, EAPP, EEF1E1, EFTUD2, EGFL7, EGR1, EGR2, EHMT1, EHMT2, EID2, EID3, EIF3A, EIF3D, EIF3J, EIF4A1, EIF4A3, EIF4B, EIF4G1, EIF5AL1, EIF6, ELAC1, ENSA, ENY2, ERO1B, ERP29, ERRFI1, EXOC3, EXOC4, EXOG, FAM110C, FAM47E, FAM76B, FAM81A, FASTKD3, FBLN5, FBXO25, FBXO33, FDX1, FGF14, FGF9, FLVCR1, FOS, FOSB, FOSL2, FOXG1, FOXO3, FOXRED2, FUNDC1, FURIN, FZD3, GAD1, GADD45A, GHR, GLP2R, GNG13, GNL1, GNPNAT1, GPLD1, GPR137C, GPR3, GPR4, GPR83, GREM2, GRIA4, GRIP1, GRIPAP1, GRPEL2, GSR, GTPBP10, GTPBP2, GUCY1A2, HABP4, HACL1, HBEGF, HCCS, HCFC1, HCN4, HEXIM1, HMG20A, HNRNPA1, HNRNPA1L2, HPR, HS3ST1, HSF2, HSP90AB1, HSPA14, HSPB1, HSPE1, HTR3A, HTR3B, HUWE1, ICAM1, IDI1, IER2, IER3, IER3IP1, IFT54, IGF1, IK, IKBKE, IL13RA2, IL4R, IMP3, IMP4, ING3, INPP5J, INSM2, INTS12, IRF2BP2, IRF2BPL, IRS1, IRS2, ISCA1, ISCU, ISG20, ITGA5, ITPKB, ITPRIP, JADE1, JARID2, JPH1, JUNB, KANSL1, KANSL3, KAT14, KAT5, KAT6A, KAT8, KCNC3, KCND3, KCNN2, KCTD10, KCTD6, KLF4, KLF6, KLHDC10, KLHL15, KRI1, LAMP1, LAPTM5, LARP6, LDOC1, LGI2, LGMN, LIPH, LMNA, LRFN5, LRP11, LSM3, LSM4, LSM6, MAGEL2, MAGI1, MAP10, MAP1LC3B, MAPK6, MARK1, MCL1, MCRS1, MECP2, MED19, MED24, MED6, METTL2B, MFN2, MGAT4A, MLKL, MMS22L, MPV17L, MRGBP, MRPL19, MRPL3, MRPL30, MRPL35, MRPL42, MRPL50, MRPS10, MRPS16, MRPS30, MSX1, MT1E, MT2A, MTHFD2, MYC, MYCN, MYH7, MYO5B, NAA40, NCBP2, NCOR2, NDEL1, NDST3, NDUFA5, NDUFAF1, NDUFC2, NDUFS2, NEDD9, NEIL2, NELFA, NELFE, NEUROD6, NFIL3, NFKBIA, NFKBID, NGDN, NGFR, NHLH1, NOC2L, NOC4L, NOP14, NOP53, NOP56, NOP9, NOS2, NOVA1, NPPC, NR4A1, NR4A3, NRG3, NSG1, NUDT18, NUS1, OBI1, OSTN, PACS1, PAF1, PAIP1, PANK2, PAQR3, PARN, PARP11, PAXBP1, PAXIP1, PCDHB2, PDE8B, PDHA1, PDK1, PDSS2, PELI1, PELO, PEX26, PFKFB2, PHF1, PHF19, PHF20, PI4K2A, PIH1D1, PIK3R3, PIM3, PITHD1, PITPNA, PLAUR, PLD6, PLK3, PLK4, PLSCR1, PMVK, PNP, PPP4R4, PRC1, PRDM1, PRKCD, PRKCZ, PRPF19, PRPF31, PRPF8, PSMB7, PSMC5, PSMD2, PSPC1, PTBP3, PTH2R, PTMS, PTPN3, PTPRM, PTPRN2, PTPRT, PTTG1, PWP2, PXN, RAB11FIP5, RAB9B, RAD1, RAD18, RALB, RAMAC, RAP2B, RAPH1, RASIP1, RBM3, RBM4, RC3H2, RCAN2, RCL1, RDH14, RELB, RET, RGS1, RGS17, RGS2, RHOA, RHOB, RIMS3, RIOK2, RMND1, RNASEH1, RNASEK, RNF113A, RNF115, RNF139, RPF1, RPL11, RPL22, RPL23, RPL26, RPL36AL, RPL37, RPL38, RPL7, RPRD1B, RPS13, RPS17, RPS24, RPS6, RPUSD4, RRP7A, RRS1, RSL24D1, RSPO3, RTKN2, RUBCN, RUVBL2, RYBP, SAMD12, SAMTOR, SARNP, SART1, SAT1, SDC4, SEC22A, SENP1, SERPINB8, SERPINH1, SERTAD1, SETD7, SF3A2, SF3B2, SF3B4, SF3B5, SGPP2, SHB, SIDT1, SIRT5, SLC24A4, SLC25A25, SLC25A3, SLC41A2, SMARCA4, SMARCB1, SMCR8, SMYD1, SMYD3, SNAP47, SNRNP200, SNRPA, SNRPA1, SNRPD2, SNU13, SNURF, SOCS2, SPAG1, SPATA33, SPHK1, SRP14, SRSF12, SRSF8, SST, ST8SIA1, STAC, STIL, STK24, STN1, STS, STX17, STX8, SVIP, SYF2, TAC1, TADA1, TAF5L, TBL3, TCAF1, TESC, TGFBRAP1, THAP7, THBD, THBS1, TICAM1, TICAM2, TIMM8A, TIPARP, TIPE3, TMEM65, TMEM9, TMF1, TMIGD3, TMT1B, TNFAIP3, TNFRSF11A, TNFRSF1A, TNFRSF1B, TNIP2, TNNI3K, TNRC6C, TOM1, TPR, TRAPPC2, TRDN, TRMT2B, TRPC4, TRPV2, TSG101, TSHZ3, TSR2, TSSC4, TTC19, TUBA1C, TUBGCP3, TXNL4A, TXNL4B, TYW1, UBC, UBE2F, UBE2R2, UBXN10, UGCG, ULBP3, UPF3A, UQCRFS1, USP27X, USP39, UTP23, UTP4, UTP6, VAMP1, VDAC2, VGF, VPS13D, VPS29, VPS36, VSTM5, WDR37, WDR5, WNT2B, XKR4, XRCC6, ZC3H15, ZDHHC13, ZFP36, ZGPAT, ZNF304, ZNF335, ZNF622, ZNF639, ZNF804A, ZRANB1, ZRANB3

Column: media-4.xlsx-Down-regulated-1291_common_elements_in_MD_and_SZ
Genes (1288): A2M, AASDHPPT, ABCA1, ABCB1, ABCD3, ABCE1, ABCG1, ABCG2, ABHD17B, ABI1, ACAP2, ACBD3, ACER3, ACSL1, ACSL3, ACSL5, ACTL6A, ACTR6, ACVR1, ADAM10, ADAM12, ADAM22, ADAM9, ADCY7, ADGRL3, ADGRL4, ADK, ADNP, ADO, ADSL, AFG2A, AGA, AGO2, AGPS, AIRIM, AKAP19, AKAP9, AKTIP, ALCAM, ALDH3B1, ALKBH8, ALOX5AP, AMD1, ANAPC10, ANGEL2, ANGPT1, ANK3, ANKFN1, ANKRD50, ANLN, ANO4, ANOS1, ANP32E, AP1S2, AP3M1, AP5M1, APH1B, APOL1, AQR, ARAP2, ARCN1, ARF4, ARFGEF1, ARFGEF3, ARHGAP18, ARHGAP29, ARHGEF3, ARID2, ARID4A, ARID4B, ARL8A, ARMCX3, ARPC5, ASAH1, ASCC3, ATAD1, ATAD2B, ATF6, ATG4C, ATG5, ATL2, ATMIN, ATP11C, ATP13A3, ATP2C1, ATP7A, ATP8A1, ATP8B1, ATP8B4, ATXN3, AZIN1, B2M, B3GALT1, B3GNT2, BACE1, BAG2, BAZ1B, BCAT1, BCL10, BDNF, BDP1, BET1, BHLHE41, BICD1, BICRAL, BIRC6, BLOC1S1, BLOC1S5, BMI1, BMP2K, BOD1L1, BRD7, BRMS1L, BTAF1, BTBD1, BTBD8, BUB3, BZW1, C1D, C1GALT1, C1GALT1C1, C1QL3, CA2, CAAP1, CADM1, CADM2, CALU, CAMKMT, CAND1, CANX, CAPN3, CAPZA1, CAPZA2, CARD16, CARF, CARNMT1, CARNS1, CASK, CAST, CBLL1, CCDC186, CCDC88A, CCNE2, CCNK, CCP110, CCR1, CCT4, CD164, CD38, CD47, CD53, CD55, CD68, CD74, CD84, CD86, CDC5L, CDC73, CDH1, CDH11, CDH19, CDH2, CDKN1B, CDKN1C, CDKN2AIP, CEMIP2, CENPC, CEP135, CEP170, CEP85, CEP97, CERT1, CFL2, CGGBP1, CHAF1A, CHAMP1, CHCHD3, CHD6, CHD9, CHML, CHORDC1, CIDEA, CILK1, CLASP2, CLCC1, CLCN3, CLEC9A, CLIC2, CLIC4, CLINT1, CLIP4, CLN5, CLOCK, CMPK1, CMTR2, CNDP1, CNEP1R1, CNKSR3, CNOT1, CNP, CNTN1, CNTN2, CNTN6, CNTNAP4, COL19A1, COL4A5, COPA, COPB2, CPD, CPVL, CPXM2, CRACD, CRBN, CREB1, CREBRF, CRIM1, CRK, CRLF3, CRTAP, CRY1, CSE1L, CSNK1G3, CSNK2A3, CTCF, CTSV, CTTNBP2, CUL4A, CUL4B, CUL5, CWC22, CWC27, CWF19L2, CX3CR1, CYBB, CYP51A1, CYP7B1, DAB2, DARS1, DCAF17, DCAF8, DCK, DCLRE1B, DCPH1, DCTN4, DCTN6, DDHD1, DDX46, DEGS1, DEK, DET1, DHFR2, DHX15, DHX8, DHX9, DICER1, DIP2B, DIPK2A, DIXDC1, DKC1, DLAT, DLD, DLG1, DMD, DMXL1, DNAAF4, DNAJB4, DOCK10, DOCK4, DOCK8, DOLK, DPH3, DPP8, DPY19L1, DR1, DSEL, DYNC1I2, E2F6, EAF2, ECD, ECT2, EDEM3, EDIL3, EDNRB, EFL1, EGLN1, EID1, EIF1AX, EIF2AK2, EIF2AK3, EIF4G3, ELOVL5, ELOVL6, ELP4, EMC1, EMC2, ENOPH1, ENPP2, ENPP4, ENTPD5, EPC2, EPHA3, EPHA6, EPM2A, EPRS1, EPS15, ERAP1, ERCC6L2, ERGIC2, ERMN, ERMP1, ERP44, ESCO1, ESF1, ESR1, ESYT2, ETAA1, ETS1, ETV1, EVI2B, EXOC1, EXOC5, EXOC6B, EXOSC3, EXTL2, EYA4, F2R, FA2H, FADS6, FAM169A, FAM76A, FAM91A1, FANCF, FAR1, FAR2, FAT3, FAT4, FBXL17, FBXL3, FBXL4, FBXL5, FBXO28, FBXO30, FBXO32, FBXO38, FBXO45, FBXO5, FBXW11, FCER1G, FDFT1, FGL2, FICD, FIGNL1, FITM2, FKBP7, FKBP9, FMN2, FMNL2, FNDC3A, FOXP2, FRK, FRMD4B, FRS2, FRYL, FUBP3, FUCA1, FUCA2, FUT8, FUT9, FXN, FXR1, FXYD5, FYTTD1, G2E3, G3BP1, GABPA, GAD2, GALC, GALNT1, GALNT7, GALNTL5, GBE1, GBP4, GCC2, GCFC2, GCLC, GCLM, GDI2, GDPD1, GDPGP1, GET1, GFM1, GGH, GIMAP1, GIMAP6, GINS3, GJB1, GLCE, GLDN, GLIPR1, GLTP, GLYR1, GMPS, GNAI1, GNAQ, GOLGA4, GOLGA7, GOLPH3, GOLPH3L, GOPC, GORAB, GPATCH11, GPATCH2, GPC2, GPC6, GPD1, GPD2, GPM6A, GPM6B, GPR37, GPSM2, GRAP, GREM1, GRID2, GRINA, GRM3, GRN, GSPT1, GSTZ1, GTF2A1, GTF2E1, GTF2H4, GTF3C3, GTF3C4, GTPBP8, GULP1, HACD1, HACD2, HACD3, HACE1, HARBI1, HAUS2, HAVCR2, HDAC9, HEATR5B, HECTD1, HIF1A, HLA-DPA1, HLA-DQB1, HLA-DRA, HLA-DRB1, HLTF, HMGB1, HNRNPA2B1, HNRNPA3, HNRNPAB, HNRNPH1, HNRNPK, HNRNPLL, HPS1, HPS3, HPS4, HPS5, HR, HS3ST5, HSD11B1, HSD17B12, HSP90B1, HSPA2, HSPA8, HSPD1, HTR2C, IBTK, IFI44L, IFIH1, IFIT1, IFIT5, IFNAR1, IFNGR1, IFT57, IFT70A, IGF2R, IGSF11, IKZF1, IL12RB2, IL1RAPL1, ILF2, INHBA, INIP, INPP4B, INTS4, IPMK, IPO11, IQGAP1, IREB2, IRF6, ITCH, ITGA2, ITGA9, ITGAV, ITGB1, ITM2A, ITM2B, ITSN2, IWS1, JAK2, JAM3, JKAMP, KAT6B, KBTBD2, KBTBD7, KCNA2, KCNA4, KCNT2, KCTD9, KDM4A, KDM6A, KDSR, KHDRBS1, KHDRBS2, KIDINS220, KIF11, KIF2A, KIFBP, KIT, KLF7, KLHDC1, KLHL13, KLHL2, KLHL24, KLHL42, KLHL7, KLHL8, KLK6, KPNA5, KPNB1, LACTB2, LAMP2, LAMTOR3, LANCL1, LARP4, LBR, LCA5, LCLAT1, LCMT2, LCOR, LDB3, LDLRAD3, LDLRAD4, LEMD3, LEO1, LEPR, LEPROTL1, LGR5, LIFR, LIG4, LIMCH1, LIN54, LIN9, LIPA, LIPT2, LMAN1, LMBRD2, LNPEP, LNPK, LNX2, LPAR5, LPCAT2, LPXN, LRIF1, LRP1B, LRP6, LRP8, LRRC8C, LRRC8D, LRRK2, LSM1, LSM8, LTN1, LYRM1, LYRM7, LYSMD3, LYST, MAG, MAGI3, MAGT1, MAN2A1, MANEA, MAP3K7, MAP4K5, MAP7, MAPKAPK5, MARCHF5, MARCHF7, MARS2, MAT2B, MB21D2, MBNL2, MBTD1, MCM9, MCMBP, MCPH1, MED1, MED13, MED23, MEGF10, METAP1, METTL2A, METTL4, MFF, MFSD2A, MFSD6, MGAT2, MICU2, MICU3, MIGA1, MINAR1, MINDY3, MIS18BP1, MITF, MMGT1, MMS19, MNDA, MOB1B, MOB3B, MON2, MORF4L1, MOSMO, MOSPD2, MOXD1, MPDZ, MPEG1, MRC1, MS4A7, MSH2, MSH3, MSL2, MTARC1, MTDH, MTHFD2L, MTM1, MTMR10, MTMR2, MTMR9, MTO1, MTRR, MTUS1, MX2, MYEF2, MYNN, MYO1E, MYOT, N4BP1, NAA15, NAA35, NAPEPLD, NBEA, NBN, NBR1, NCK1, NCOA2, NCOA4, NDUFS1, NECAB1, NECTIN3, NEMF, NF1, NFAT5, NFE2L2, NFE2L3, NHLRC3, NIN, NIPA1, NIPAL3, NIPAL4, NKAIN2, NLGN4X, NLN, NMD3, NOC3L, NPAT, NPC1, NPEPPS, NR3C1, NRXN1, NT5DC1, NTS, NUDT12, NUDT7, NUFIP2, NUP133, NUP153, NUP37, NUP98, OAS2, ODF2L, OLR1, OPALIN, OPN3, OSBPL1A, OSBPL3, OSBPL8, OSGEPL1, OSMR, OTUD6B, OXR1, P2RY12, PAICS, PAK1IP1, PAK2, PALB2, PANK3, PANX1, PAQR8, PARP8, PBRM1, PBX1, PCBD2, PCBP1, PCDH11X, PCDH17, PCDH20, PCDH9, PCDHA10, PCDHA3, PCDHAC2, PCDHB13, PCDHB16, PCDHB3, PCDHGA1, PCDHGA4, PCDHGB2, PCDHGC5, PCM1, PCNP, PCSK6, PDCD10, PDCL3, PDE11A, PDE3B, PDE8A, PDGFC, PDGFD, PDHB, PDIA3, PDIA6, PDS5A, PDZD8, PEG3, PEX1, PEX19, PGRMC2, PHAX, PHC3, PHF14, PHF20L1, PHF6, PHIP, PICALM, PIEZO2, PIGK, PIGT, PIK3C2A, PIK3CA, PIK3R4, PIKFYVE, PIN4, PIP4K2A, PIP4P2, PIP5K1B, PKN2, PKP2, PLCB1, PLCL1, PLCXD2, PLD1, PLEK, PLEKHA1, PLEKHB2, PLLP, PLP1, PLPPR5, PLRG1, PLVAP, PMAIP1, PMP22, POC1B, POGZ, POLH, POLK, POLR2D, POPDC1, POU6F2, PPARGC1A, PPAT, PPCS, PPFIBP1, PPIE, PPIG, PPIP5K2, PPM1L, PPP1CC, PPP1R12A, PPP1R15B, PPP1R8, PPP1R9A, PPP2R5C, PPP4R3B, PPT1, PRDM10, PRELID3B, PRIM1, PRKACB, PRKAR2A, PRKG1, PRLR, PRMT3, PROX1, PRPS1, PRRG1, PSEN1, PSMD10, PTAR1, PTCD2, PTGES3, PTGFR, PTGR1, PTGS1, PTPN20, PTPRB, PTPRC, PTPRD, PTPRE, PTPRG, PUM2, PURA, PYGO1, QDPR, QKI, QPCT, RAB10, RAB11FIP2, RAB14, RAB18, RAB21, RAB27A, RAB28, RAB2B, RAB33B, RAB3GAP2, RAB3IP, RAB5A, RAB5C, RAB6C, RAB8B, RABEP1, RABGAP1L, RABIF, RAC1, RAD17, RAD21, RALA, RANBP2, RAP1B, RAP1GDS1, RAP2A, RAPGEF5, RAPGEF6, RASA1, RASAL2, RASGRP3, RB1, RBBP4, RBBP7, RBM12, RBM23, RBM41, RBM7, RBMX, RBP7, RBPJ, RCN2, RCSD1, RDH11, RDX, REEP3, REPS2, REST, RFC1, RFFL, RFTN2, RFWD3, RFX3, RGPD8, RGS7BP, RHBDD1, RIC1, RICTOR, RIOX2, RNF111, RNF125, RNF128, RNF13, RNF138, RNF2, RNF217, RNGTT, RO60, RORA, RP2, RPAP3, RPN1, RPN2, RPRD1A, RPS6KA3, RPS6KB1, RRM1, RSF1, RSPRY1, RTCB, RUBCNL, RUFY3, RUVBL1, SACM1L, SACS, SAMSN1, SC5D, SCAF11, SCARB2, SCFD1, SCN3A, SCOC, SCP2, SCRN3, SCYL2, SCYL3, SDCBP, SDHD, SEC22B, SEC24A, SEC24B, SEC62, SECISBP2L, SELENOF, SELENOT, SEMA3A, SEMA3C, SEMA4D, SEMA6D, SENP6, SENP7, SENP8, SEPTIN10, SERBP1, SERINC1, SERINC3, SESTD1, SET, SETX, SF3B1, SF3B3, SF3B6, SFRP1, SGCB, SGCZ, SGK2, SGMS1, SGO2, SH3GL3, SH3GLB1, SH3KBP1, SH3TC2, SHTN1, SIK2, SIRT4, SIX3, SLAIN1, SLC10A7, SLC11A2, SLC12A2, SLC12A6, SLC16A7, SLC19A2, SLC1A1, SLC24A2, SLC25A13, SLC25A24, SLC30A1, SLC30A5, SLC30A6, SLC30A7, SLC31A2, SLC33A1, SLC35A3, SLC35A5, SLC38A2, SLC38A5, SLC39A10, SLC39A12, SLC39A6, SLC39A8, SLC39A9, SLC44A1, SLC45A3, SLC4A4, SLC4A7, SLC5A3, SLC7A14, SMARCA1, SMARCA2, SMARCAD1, SMARCE1, SMC2, SMC3, SMC4, SMCHD1, SMG8, SMIM14, SMNDC1, SMU1, SNAP23, SNAP29, SNRK, SNRNP27, SNTG1, SNUPN, SNX13, SNX18, SNX2, SNX24, SNX3, SNX4, SNX6, SOAT1, SOCS5, SOCS6, SON, SORL1, SP3, SPART, SPAST, SPATA17, SPIN4, SPIRE1, SPOCK3, SPON1, SPOPL, SPP1, SPRED1, SPRTN, SPTLC1, SPTY2D1, SQLE, SREK1, SRGAP2C, SRP54, SRP72, SS18, SSBP2, SSR1, ST18, ST6GALNAC3, ST8SIA4, STAG1, STAG2, STAM2, STAMBP, STARD4, STAT1, STAT2, STAT6, STK38L, STK39, STON1, STRN, STRN3, STT3A, STT3B, STX12, STX7, STXBP3, STYX, SUCLA2, SUGT1, SUZ12, SV2C, SWAP70, SYAP1, SYNJ2, SYNRG, SYPL1, SYT11, SYTL5, SYVN1, TACO1, TACR1, TAF13, TAF15, TAF2, TANGO6, TAOK1, TARDBP, TARS3, TAX1BP1, TBC1D12, TBC1D23, TBC1D8B, TBC1D9, TBCEL, TBL1XR1, TCF7L2, TCHP, TDP2, TDRKH, TEK, TENT2, TET2, TET3, TEX2, TFAM, TGFBR2, TGM2, TGOLN2, THAP1, THBS2, THOC2, TIGAR, TLE4, TM4SF1, TM9SF2, TM9SF3, TMA16, TMBIM6, TMC7, TMED10, TMED5, TMED7, TMEM106B, TMEM119, TMEM123, TMEM135, TMEM144, TMEM165, TMEM168, TMEM33, TMEM59, TMEM74, TMEM87A, TMEM87B, TMEM98, TMOD2, TMOD3, TMTC2, TMTC3, TMTC4, TNFSF10, TNFSF13B, TNKS, TNKS2, TNPO1, TNRC6A, TNRC6B, TOGARAM1, TOP1, TOX4, TPBG, TPRKB, TRAM1, TRAM1L1, TRAPPC10, TRAPPC11, TRAPPC13, TRHDE, TRIM2, TRIM22, TRIM23, TRIM24, TRIM44, TRIP12, TRMT10A, TRMT1L, TRPC1, TRPM3, TRRAP, TSEN15, TSLIG2, TSLIG3B, TTLL7, TUBGCP5, TVP23B, TWF1, TXNDC12, TXNDC9, TXNRD1, TYMS, TYRP1, TYW3, UBA2, UBA3, UBA6, UBE2A, UBE2D1, UBE2E1, UBE3C, UBE4A, UBP1, UBXN2B, UBXN4, UEVLD, UFL1, UFM1, UGGT1, UGT8, UNC5D, UPRT, URI1, USO1, USP1, USP10, USP16, USP31, USP32, USP38, USP45, USP53, USP6NL, USPL1, UTP14C, UTP18, UVRAG, UXS1, VAMP4, VAMP7, VAPB, VAV3, VBP1, VCPIP1, VEZT, VMA22, VPS13C, VPS37A, VPS41, VPS4B, VPS50, VWA2, VWA8, VWF, WAC, WARS2, WASHC4, WASHC5, WDFY1, WDPCP, WDR36, WDR44, WDR7, WIPF1, WNK3, XIAP, XPO4, XPOT, XRN2, YEATS4, YIPF4, YIPF5, YIPF6, YTHDF3, ZBTB18, ZBTB20, ZBTB38, ZC3H11A, ZC3H13, ZDBF2, ZDHHC20, ZDHHC9, ZFYVE16, ZFYVE9, ZMPSTE24, ZMYND11, ZNF148, ZNF24, ZNF350, ZNF430, ZNF449, ZNF658, ZNRF2, ZRANB2, ZW10, ZXDA
